Source: Rummagene, which extracts columns of genes from supplementary tables. Genes are given as human symbols even where the study used another organism, and not in the table's order.

Genes (9): BAG6, C6orf47, CLIC1, GPANK1, ID1, MSH5, PPT2, PRB3, WHR1
Column: oc3c00294_si_001.pdf-1-Glycan
Caption: oc3c00294_si_001.pdf

Genes (5): BAG6, C6orf47, GPANK1, ID1, PRB3
Column: oc3c00294_si_001.pdf-3-Glycan
Caption: oc3c00294_si_001.pdf

Paper: PMC10303200
